Paper: PMC12696707
Gene lists read by software from the paper's tables and supplementary files (Rummagene). Names were converted to human gene symbols, whatever the organism studied; row order is not kept.

Column: fmicb-16-1702518.nxml-Table_2-Target
Genes (5): CXCL8, ACE, ALOX5, PTGDR2, MPO

Column: Table_1.xlsx-Sheet2-Supplementary_Table_S2_PPI_interaction_results_of_common_genes_between_gut_metabolites_and_allergic_rhinitis; Table_1.xlsx-Sheet2-Unnamed_10
Genes (20): NFKB1, TNF, CXCL8, IL12B, IL1B, FOXP3, IL6, IL4R, CYP3A4, IL17A, TLR4, ADRB2, CD14, NLRP3, TLR9, ICAM1, CCL2, IL10, TLR2, IL22

Column: Table_1.xlsx-Sheet3-Supplementary_Table_S3_Complete_results_from_the_SMR_analysis_of_gene_expression_and_Allergic_Rhinitis
Genes (1546): ZDHHC12, HSD17B3, DBN1, RPL9, PAQR9, ZNF320, PRR15, NMRAL1, RPA2, RFPL4AL1, RIMBP2, EIF5A, MAB21L4, PRELID1, GNMT, ULK3, AFP, HIKESHI, LRRC23, POLR1B, ANKRD10, UROS, NT5E, CKB, ACTR8, AOAH, TULP2, PRPF4, ZNF675, ANAPC13, XRCC1, DHX16, CROCC, RWDD3, TSPOAP1, WDR6, DMTN, GSTA2, COPS7A, TDP1, TRIM66, GSTT2B, CIAO1, WDR88, TRIM3, EVI5L, HLA-F, PYROXD1, NPIPB12, DECR1, OSGIN2, S100A13, DHRS1, SLC22A17, EMC9, NUCB2, ADA2, AHI1, GBA3, XKR9, SRGAP2C, ARHGEF28, TMEM8B, IRAK1BP1, MYRF, PTRH1, LSG1, CYB561D2, LEMD2, NPHP4, HEBP1, TENM2, RHBG, SLC2A4RG, ZNF586, YJEFN3, TEN1, F2RL1, IFIT5, DMPK, PRPSAP1, TRMT9B, TMEM52, SEPTIN12, U2AF1L4, PLPP6, TIMM10, RABL2B, ADCYAP1R1, LYSMD4, GSKIP, RAET1G, D2HGDH, ATP2C2, ATG10, TMEM50B, SFXN4, ZDBF2, RPL12, CRYBG1, LGALS1, SEC16B, BSN, SUCNR1, SMCO3, BKGD, NDUFA3, TRIM31, HEATR6, MOGAT2, DDR1, ARMC9, SUSD4, SETD9, ACSM5, POMGNT2, GIMAP2, IDH2, S100A1, TREH, PREP, HAUS4, CYREN, PLA2G6, HLA-DRB1, CTSK, TMEM233, CFAP410, NID2, VPS8, WDR5B, HMGXB3, CYFIP2, LY75, DENND2D, CLDN16, EZR, ME2, RPS6KB2, NRXN2, ATP6V1D, PAQR6, GNG10, SMLR1, SIGLEC12, TELO2, TSPAN8, BLTP3A, TMEM220, CTSS, PIGZ, ZNF304, INPP5B, TAB2, LARS1, TCTN2, SLC5A9, CFAP74, MASTL, CNGA1, UGGT2, RDH13, COX11, AKR7A3, SLC17A5, DOP1A, APOL4, PPIL3, NOTCH2, AP3M2, DHRS7, SLFN5, EVC2, H2AJ, ZNF749, NUDCD3, POLI, CENPP, FZD3, PLA2G4C, RGS19, LOC124902694, PRG2, KLK11, CTBS, PLEKHH2, SLC17A3, TMED6, SIRAL2, ABCC11, NIPAL1, OTUD1, RPL8, STK38, KANSL2, SCN9A, DDX55, APOL5, PSRC1, NMB, DHRS2, RPP14, PILRA, ZNF197, HYAL3, TXNL4A, KRI1, NOL11, CAPN12, ASAH2, PSMD13, IMP4, ZDHHC7, CCDC125, SLC29A4, CASP8, MTUS2, TNC, TRIM9, DDT, PRPSAP2, NQO2, PRUNE2, CCZ1, RPSA, SLC22A3, POGLUT1, ADORA2B, NINJ2, RAPGEF5, SLC16A14, PTPN3, EEF1AKMT2, ENPP7, ZNF600, BEGAIN, MMP7, APOBEC3G, ZNF175, MPPE1, TUT4, FADS6, CCT6B, STOX1, NCKIPSD, BTNL3, GRAMD4, LDAH, TAP2, CNTN4, EXOC5, EVPLL, C20orf96, PLA2G5, TSGA10, ARSB, NUPR2, ATAD3A, LRP4, PSD4, METTL18, MED28, MAG, KREMEN1, LDHC, MGST3, FAM131A, HLA-B, MYOM2, SUCO, MANEA, NUDT13, CPNE1, CYP2D6, GNLY, DYDC2, ITGAD, CWF19L1, INMT, ECHDC3, AP2A1, DCP2, MROH2B, ADGRA1, STAT2, LYZ, PDHB, CTSD, ACCS, GSTM3, INTS1, HLA-A, MTARC2, LTB4R, SULT1C2, CHST15, CCDC32, YEATS4, SH2D6, ZSCAN29, FAHD1, TMTC2, CHRNA4, LARS2, MCF2L, PLAC9, NPHP3, ZNF589, ARHGEF37, ZNF322, SF3B2, USP40, MICAL2, FAM170A, USP6, MBOAT1, C1GALT1, KIFC3, SLC15A4, CGGBP1, WARS2, RUVBL2, TMEM116, CTNNAL1, CORO1C, TPSD1, SLC47A1, CABCOCO1, MRPL39, DRICH1, MDN1, NPM2, IL20RB, DNAAF5, STX2, LY6E, STEAP1, LRRC8A, STMP1, TTLL11, GAL3ST2, MAN2C1, SERPINA12, QRSL1, NDUFA10, MAPDA, ARIH2, RAB2A, DDHD2, HLA-DQA2, TIMM23B, GIPC2, ZNF708, ABTB3, ZNF718, EGLN3, ELOVL2, UBASH3A, DBF4B, PARP14, NAPG, SMIM20, IFRD1, NDFIP1, WFIKKN1, TMEM177, CYP4F12, FAM53A, ATXN7L2, PBLD, ZNF502, SLC22A11, ZNF302, TGDS, RPL22L1, MUC4, C2CD4C, CHEK2, ZFYVE19, HEATR4, KRR1, AGPAT1, KCTD15, FLYWCH1, TSEN34, ULK4, SLC35C1, DNAJC18, ERAP1, TAS2R4, ZNF514, ACTR5, CUL7, TMEM176A, SPTBN5, YBEY, MYLK4, ZC3H3, SMIM8, NADSYN1, ZNF623, CLHC1, COL26A1, ELMOD1, SCAMP5, LYG1, ATP23, SYCE2, NRG1, CHL1, SEC14L2, GRAMD1A, EYA2, PADI2, ZNF816, ASNS, SLC17A4, TTC4, PGAP6, FAM47E, KDM4B, TAF1C, VXN, GSTZ1, AP4M1, YBX2, SLC2A4, GFOD1, PRMT6, LMF1, HUNK, CHAF1A, MRPL48, SFT2D2, ST7L, PITPNC1, RNF207, ZNG1A, HEATR3, MRPS10, SYCE3, ZNF778, SKAP1, CEP104, RPS18, SCML4, POU2F3, TRIM29, GNPNAT1, ASGR2, SLC6A19, ST13, CAMK1G, TMEM60, GAS2, TTC9, LIPC, IL17RB, KIF16B, ZNF717, PEX5, NTPCR, S100A10, SEL1L3, KCNJ16, MIF, EPHX2, PROZ, TMX1, TDRKH, NUDT19, DPY19L2, HPS1, GRTP1, TNNI1, TBC1D2, VANGL1, SCG5, CLCN7, LLGL1, PIDD1, GSDMA, AGA, DNAJC15, PRCP, NT5DC3, PCOLCE2, SMTNL1, ZNF333, ACSF3, MYO5C, DRC8, DDTL, DBH, CCDC66, HKDC1, GSDMD, CTNS, CALHM6, SGCA, ADAT2, GTF2IRD2, CWH43, ZC3H13, SAV1, ATF6B, SIRT2, CEP57, ZCCHC24, SGSM2, INO80E, CASP7, VSIG10L, LGALS9C, ACOT1, CLDN23, PPP2R3C, MPZL2, TTC19, RBM44, OLFM2, IFT38, ZNF845, SPTSSA, GPHN, PAAF1, FIRRM, PSMC3, MRPL14, SLC2A9, CCDC25, EPHA2, PHOSPHO2, RMI2, SCRN2, SLC7A9, FCRL3, ZNF100, COL9A3, LRRC8B, DPYSL4, PRKD2, MMP27, C9orf72, DNLZ, GMPPB, ALG12, SEC16A, PPCDC, GRIN3B, PDSS1, HLA-DOB, TEX261, CEP68, KLRC1, GALR3, TTC23, UGT2B17, CD276, SMUG1, NME1, RSU1, ALLC, ANXA10, GRHL1, COLGALT1, NUP107, DSCC1, KCNMA1, MRPL54, RNPEP, VARS2, HLA-DQA1, DEMA1, FBH1, ZFYVE28, L3MBTL3, MINDY4, PCDHB12, NBEA, STOX2, STX17, C6orf141, ICA1, CCHCR1, FIGNL1, ADARB2, BPHL, PFDN1, ZNF211, RBL2, IFI27L1, PLCD4, C4A, TYK2, NME7, LITAF, MOB3C, LRRC37A, ZNF334, GPX7, RPF2, SLC26A6, RRP15, SEC11C, SRD5A3, TTC7A, TTC3, GCC1, TPM2, ZNF561, FAM163B, ZFP57, NMNAT3, ZFP69, MRPL36, PATZ1, AMH, SUMF2, GALC, PRICKLE2, NUP54, GASK1A, VNN1, BBS2, RPS28, RAB29, OLFML1, MCM8, ZP3, ZNF786, SLC22A10, TGOLN2, UVSSA, BNIP1, ZNF74, SVBP, C1QL3, TLN1, PADI4, LRRC37A2, DHRS4L2, PCGF3, MORN4, GTF2F1, POFUT3, DNM1, MGMT, CCDC38, VSNL1, NUDT8, GATD3, LAPTM4B, NELFCD, TRIP10, DRAM2, CNTLN, PDCD5, LMO3, CLBA1, DGKZ, WDR3, CHMP6, MAP3K10, JOSD1, LTBP3, KRT72, SFXN2, ZNF554, ZNF215, ZNF71, NPR2, NDUFS5, PPDPF, LRGUK, HERPUD2, WFDC3, LAMB1, GOLGA8N, SPTLC1, ZFAND2A, MAPRE2, UBXN2B, LCLAT1, TPK1, SLC22A31, IRF5, ENTPD5, ZNF436, LASP1NB, ZGRF1, TTLL12, CSE1L, DROSHA, VAMP4, VKORC1, PIP5KL1, CIAO3, ZNF565, CMTR2, SMC2, COL5A3, GTSF1, PSPH, RMDN1, ARL17A, SNRNP25, TREX1, PMPCA, SLC6A13, PDZD8, SIRPB2, THOP1, TRIM4, RRN3, AKAIN1, CZIB, TFR2, GCC2, ACSM1, RPGRIP1, CEPT1, SYNGR1, MAPK12, MBOAT7, FKRP, TDRD6, MAN1C1, PECR, ZNF223, ZNF239, TTC12, MBD4, SLC5A11, SELENOO, PM20D1, LURAP1, CEP72, RIT1, MUC3A, EARS2, SHROOM3, AKR1B15, TLE5, GLT1D1, NUP98, CFHR1, C1QTNF6, CHI3L1, WDR90, APTX, OSMR, ITGB3BP, CIB2, DNA2, CRYBB3, CIB1, FECH, ARHGEF35, ANXA13, NXN, MTMR12, CCT5, FAM162B, YBX3, SAMD5, SLC12A8, CD2BP2, CSGALNACT2, REELD1, UBE2Q2, ZNF888, PPFIA1, CHST12, GTF2A1L, C1orf115, ZNF660, SETDB2, FHIP2B, NYNRIN, PLA2G2A, MRPL41, COQ5, C8B, ULK2, TNFRSF10A, EPSTI1, MARCHF2, ACAT1, FADS3, PLSCR4, PRR4, SHMT1, HLA-DQB1, STRC, INVS, CARS2, MKNK1, DYNC2I1, UNC50, NDUFV3, BDH2, CENPX, ERO1B, XYLB, IGHMBP2, CLDN14, ADH1C, ZNF160, SLC44A5, ESPL1, RANBP17, SNRNP48, THEM4, DXO, ZFP30, PGGHG, MRPL20, LIAT1, RPS6KA1, GOLGA8A, SLC25A51, CDC16, CBY1, SYPL2, CKAP2, ARSA, DACT2, RNF5, FOXRED2, CHKB, ARL16, TMEM139, NSA2, CRELD2, AGAP4, DFFB, ZNF329, WDR18, MYRFL, SNX19, EVC, EXOSC6, TMEM163, RHD, GATAD1, FBP2, CCZ1B, NAAA, FLCN, RFC4, KNSTRN, PRSS53, FOXO6, TOMM7, AKAP3, VMA22, CDHR3, SLC66A1, GBP3, DELE1, FOXRED1, PCDH7, TVP23B, IL4R, ADGRL2, ARHGEF19, LPA, RHPN2, TAS2R20, ATP5MC2, ZNF775, C1orf174, SCAPER, ZNF559, CLEC18A, AMZ1, PTGR3, ZNF646, JUP, WDR27, IAH1, PALM3, GUCA1B, MRTO4, DOP1B, HSD17B12, EVI5, MSH3, SCGN, ZNF408, CALM3, CD22, MAPK9, RAB40C, CYB5R2, MGRN1, NOXA1, L3MBTL2, RINL, COA8, SORT1, FMO1, CNNM1, ZNF846, ALDH18A1, DECR2, GNPTAB, GSTA4, NUTM2B, NUP85, NSUN2, TTC39B, PKN3, HLA-C, SLC25A41, ANO5, TSPAN10, PILRB, WASF3, SYCE1L, ZNF682, GOT2, FAM228B, SOX6, NOTCH4, ARHGAP1, SPRN, FAM228A, NOL6, GPR180, BCO2, SPATA20, CBLN1, RBFA, ZNF266, MYO18A, PTPN12, CTSH, RAB3IP, RASSF3, CLGN, SLC44A3, TTC32, MED16, TAPBPL, WHRN, CHRM3, SYMPK, WASF1, PEX6, NPIPA5, JAZF1, LIPT1, B3GAT1, ARHGAP33, SUSD2, SHC2, COPG2, TRABD2A, SRP14, NELFB, ARHGAP9, MAEA, FTCDNL1, CPXM2, SLA, TMEM147, LRRC39, BAK1, SPATC1L, NOD2, SMDT1, SMG5, MEIKIN, CCDC170, RGPD8, CRLS1, LACC1, OXT, NCMAP, UGT2A1, HLA-DRB5, TAF1B, RBM6, DLG5, LPIN1, F12, NTAQ1, ZNF740, WWOX, SPTLC3, MS4A14, NUDT12, CLDN7, COLGALT2, HLA-DQB2, DAGLB, BRD3OS, GLDC, SPTY2D1, C15orf40, TDRD15, DAXX, ZNF285, CCDC7, RASA3, LRRC61, PSMG4, SIRPB1, ARL6IP5, PTTG1IP, METTL2B, SMPD2, SH3GLB2, TYW1, AKR1E2, ADAR, IQGAP1, DNAH11, POMZP3, NECTIN2, ACAD9, TNN, HBS1L, HLA-DMA, CDRT15, BMPR2, TECTB, PRKAR1B, MTG2, ZSWIM7, CRK, MDGA1, L3HYPDH, C2orf42, ICOSLG, WRAP73, SPATA6, NMRK1, GPR37, MLIP, XRRA1, TSTD1, PNMA8A, MRPL4, AOC1, FAM120B, CSNK1G3, P2RX3, WDR55, ZNF23, ZDHHC2, CDK2AP2, GLMP, CFHR4, TCFL5, AMIGO1, RNF166, GPX4, CDC14A, C1orf21, SLC36A1, OR2I1, AP1M1, PEX7, HSD3B7, ECM2, C4orf33, SPPL2A, MED19, ALDH5A1, TAMM41, NARF, DUS3L, MPZL3, METTL27, ETNK1, SPIRE1, SOX7, ZNF391, MYT1, MICB, SLC22A1, ASCC3, ARL17B, HMGN4, THNSL2, STXBP4, SPG21, GHITM, RIC3, ETV2, DCTN5, LRRTM1, DDX59, SPATA7, CASP9, ZNF512B, STARD13, WASHC3, PTGR2, BTNL8, GOLGA6L4, GALNT15, CYP4V2, PLLP, TRABD, PROC, DNAAF3, CSTPP1, TUBB2B, ALDH1L1, ANO7, ZNF519, APOC4, ZSCAN26, FUT3, PANX1, RALGAPA1, TUSC3, HSPA12A, ZNF79, ASAP1, HEXD, ABHD12, ZNF34, MUC20, CRMP1, STX7, LRCH1, NPIPB2, CIMIP2A, ZNF528, CCDC122, SKOR1, CHURC1, POPDC2, TM7SF3, SNTB1, UBQLNL, ZNF704, PTS, NOL8, SLC4A7, DDX11, RHCE, NTSR1, SKIC3, STAC, MRPS7, NFKBIB, GNPDA2, SNTB2, ITPA, PPIF, MRPS26, ZNF83, KNOP1, CD151, MRPL34, NEK10, SPPL2B, ARFIP1, TMEM80, HS2ST1, BRCA1, ACP6, ZNF584, TMED8, CEP192, ANKK1, SEC31B, SMIM24, ATAD3C, ZNF737, GEN1, RTL6, POU5F1, NUDT2, SLC68A1, H4C8, TC2N, REXO4, PIGP, KCNJ11, FBLL1, NCOA1, ELP3, COX6A2, ARPC5, XRCC5, NPTXR, GALNT3, CDK10, NOP14, POLRMT, AP3S2, ASPSCR1, MAP1LC3A, HDGFL2, BICD1, ENAH, PWP2, SNX16, LGI1, ACHE, SLC9A3, S100P, EMC1, ZNF597, DCT, PON1, PCMTD2, MMP24OS, ARHGAP24, PERP, EFCAB13, TMBIM6, NME6, CACNA2D2, UBE2K, GON4L, STPG3, ORM2, PRSS35, OCEL1, CLYBL, CPT1B, PHF11, CTDP1, PPM1M, ACTG1, SMIM35, RPL28, MLST8, POLM, MOGS, MTO1, EXOC3, RAMP3, BORCS7, BTN3A1, CHAD, SACK1D, DDX31, TRIT1, HIBCH, MED20, ETHE1, LHX4, FN3KRP, PICK1, CFAP91, NF1, CNIH4, GSAP, NME8, ZNF283, PRMT7, EBF3, ABCB9, CAPG, AMDHD1, CTSW, PPP1CB, LYNX1, PRKAB2, PRR12, SDCBP2, MRPL21, MAVS, ORMDL1, ZNF493, KANSL1, ZKSCAN2, GPR17, PPIE, TEKT5, BRI3, WARS1, MORN1, BTN3A2, SELE, PRH1, COX10, KIAA1549, AGAP9, LRATD1, CYP21A2, COX7A2L, EFHD1, SRD5A1, PHLDB3, ABO, TPRG1, GSTT2, GPR108, ZDHHC21, FCRLB, GARNL3, ITPKC, PLGRKT, PON2, MRPL19, ASAH2B, APIP, TFDP2, MRPL23, DNTTIP1, CCDC40, SPSB2, ANKRD36B, MRFAP1L2, LRRC46, OCLN, LRRK2, GLIPR1L2, MPP7, BLOC1S2, ENGASE, DISP2, TMEM9, CLEC12A, FIGN, MASP2, SH3TC2, FAM20A, GAS6, XPC, FBXO27, ALKBH8, KISS1, NPRL3, ABHD4, FRMPD1, ZNF195, CELSR2, DOCK8, C9orf152, KALRN, CEP164, CFAP46, SIGLEC14, MMEL1, KAT8, LSM7, OCIAD1, CWC15, ZNF107, SERGEF, NSUN7, EMILIN3, EXOC3L4, SUMF1, ARHGAP10, FASTKD1, PLK5, CFHR3, TMTC1, GOLGA6L9, STYXL1, NUP50, PSMD5, TSFM, LRRIQ3, PPP1R18, ZNF181, MAN2B2, PYGB, MARCHF1, LGI2, KIF25, PGAP3, ATOH7, WDSUB1, DGKQ, TTC38, RCAN3, VPS53, LTBR, HDAC10, PDE8B, AMZ2, LRP1B, STXBP6, SPX, SPART, TBKBP1, CISD1, CYP4F3, MXRA7, SUCLG2, ZNF155, SUOX, SHD, IL27, GREM1, FMO4, NBPF3, ZNF506, ZNF774, TMC4, SLC35A5, CIZ1, PEX14, GEMIN7, GALK1, FHIP2A, NT5C3B, PARVB, KCNC2, ZNF780A, EFHB, HMBS, KCNB1, ZNF124, ST14, CFAP70, ZNF180, CCDC82, STARD10, TLCD2, CENPQ, ERAP2, ERCC6L2, SLC16A7, VN1R1, ROBO3, ST3GAL4, UGT2B28, RNASEH2B, GATC, SYNM, LIG3, CLEC12B, CPSF1, RNF144A, SLC2A8, IKBIP, S1PR2, MPHOSPH6, RGL3, FBXW8, ALDH1A2, FMO2, CDK2AP1, TMPRSS9, PNPLA7, GUF1, RITA1, ZNF550, FAM229B, AKAP6, CCDC92, SMIM19, LMBR1, ARPP21, MTRF1L, FOLR3, PLEKHH1, RPS23, TMBIM4, SHLD2, SRR, CSDC2, CYP4A22, UPK3B, SLC60A1, NME4, GTF2H1, TRPV3, IGSF23, C1RL, GPR88, FTSJ3, ENDOG, MRI1, GAB2, XRCC2, FAM184A, USP43, ESCO2, SLC39A4, PMS2, ADHFE1, H3-3A, DNAH6, SLC17A1, PRRG2, PSMG1, ANAPC4, EBF4, SLC25A27, CBS, RPS26, MRE11, SLC2A11, TDRD10, ACOT2, KLHDC4, EXOC2, DDAH1, C1QTNF4, AGAP6, WHAMM, HINFP, ENOSF1, FAM171A1, RALGPS2, PYROXD2, GOSR2, PAX8, SLC37A1, ATP11A, FPGT, SMC6, LAMA5, TTLL7, EPS8L2, EPS8L1, CEP85L, LONP2, NFRKB, METTL14, MBL2, RAB38, GSTM5, ADAT1, MEI1, TSPAN33, KIR2DS4, HELB, IQSEC3, MICA, FIGNL2, CPLANE2, DDX60L, ST3GAL5, TCTN3, SLC25A19, TMEM185B, FBRSL1, KCNS3, RFTN1, TIMM13

Column: Table_1.xlsx-Sheet3-Unnamed_2
Genes (1543): METTL14, CENPP, LGALS1, HLA-DQA1, APOC4, GUF1, RPA2, TMEM50B, PIGZ, MTRF1L, EGLN3, MASTL, PRPF4, HEATR4, CZIB, ARL17B, MRPL34, CASP8, S100A10, PLEKHH1, NMNAT3, CEP164, CARS2, ITPA, MRE11, CLDN7, PSMG1, RFTN1, CUL7, CEP85L, MYLK4, NUPR2, NME8, BAK1, IFT38, ZNF512B, LGALS9C, ZNF550, FOXO6, NECTIN2, RPL9, HLA-DQA2, SRD5A3, WASHC3, LRRC37A, SOX6, PPP2R3C, GOLGA6L9, NSUN7, PM20D1, EPS8L1, NUDT8, PNPLA7, GOLGA8N, PDE8B, SPATA7, AP4M1, HMGN4, ZNF816-ZNF321P, NPTXR, TMEM9, NPM2, TMEM8B, GOT2, XRCC2, SCAPER, PRSS53, COX10, EFCAB13, LRP4, C6orf141, STK38, SRP14, HEATR6, FAM163B, SHROOM3, NQO2, TMTC1, GSTZ1, CDC16, RBL2, CIAO3, CD22, TMEM176A, BORCS7, GSDMA, SLC25A41, MDGA1, SCGN, ARHGAP33, NRG1, MPZL2, DXO, THNSL2, WASF1, GPR37, LTBR, BKGD, TMEM52, LMF1, CLDN14, TCTN3, CIB1, TAF1C, DOP1B, WRAP73, NADSYN1, SLC25A51, UBE2K, CALHM6, MOB3C, ZNF554, CLCN7, CSE1L, BMPR2, ZNF155, AGAP6, MMEL1, ACHE, XRCC5, TRIM66, HLA-B, RGL3, OLFM2, FCRL3, DGKQ, MGST3, SPRN, KCNJ16, OLFML1, U2AF1L4, GARNL3, CNTN4, SLC12A8, SLC2A8, MBL2, CLGN, POLM, AKR1B15, CACNA2D2, KISS1, PEX6, SIGLEC12, FADS3, HLA-DQB1, AKR1E2, CMTR2, ZNF304, TMED8, NSA2, CCT6B, SEL1L3, PLSCR4, UBQLNL, ZNF124, TAMM41, FCRLB, ACOT2, NID2, TAB2, NBEA, BRCA1, YBEY, NUTM2B, KANSL2, LACC1, MTG2, SIRPB1, RBFA, CLDN16, HSPA12A, GTF2H1, VARS2, SMIM24, LARS2, SMCO3, DHRS4L2, SULT1C2, FHIP2A, SLC2A4RG, NFRKB, SLC16A7, ST13, MRPL23, TMED6, MPPE1, GFOD1, NOTCH2, ZNF100, ANAPC13, C1QTNF4, PPP1CB, STX17, GALR3, LAPTM4B, SEC16A, FKRP, PEX7, WDR27, RINL, PICK1, NDUFS5, GSDMD, RCAN3, EPHA2, TMC4, TAS2R14, TTC32, ATOH7, CDRT15, CDK10, PARVB, PAQR6, PSMG4, MPZL3, CLEC18A, TBC1D2, ZNF502, CKAP2, CCDC66, MMP27, ZNF239, DROSHA, XKR9, SLC17A1, WDR55, LITAF, MRTO4, SPATA6, CRELD2, CEP57, IL4R, TIMM23B, ITPKC, ADH1C, COL9A3, KCNJ11, TXNL4A, SYPL2, RNF144A, ZNF561, PILRB, LPA, LSG1, PRR15, VANGL1, LRRC39, NME4, ACSF3, KIAA1549, DECR2, OCIAD1, RAB29, DBH, CPLANE2, TMEM80, IFI27L1, ZNF704, TTC7A, CAPG, TAP2, NTAQ1, ZNF333, ARHGEF37, SEC31B, GHITM, LIPC, GCC1, CYFIP2, C1QTNF6, NME6, GNMT, FAM170A, ZNF586, FAM228B, SYNM, ERAP2, ZNF623, HDGFL2, UROS, NRXN2, ORMDL1, DDR1, RPL12, AKAIN1, CNTLN, ANKRD36B, KCNB1, IAH1, SKIC3, COX7A2L, SERPINA12, ZFYVE28, TMEM60, GPX7, CYP4F3, ELMOD1, TTC9, DCP2, MAP1LC3A, TELO2, LCLAT1, KIF16B, PPCDC, TOMM7, GRHL1, NUDT19, TSPAN10, HMGXB3, SLC22A3, SLC39A4, PSRC1, WDSUB1, ANAPC4, TMEM177, MPP7, DNLZ, GALK1, GATC, SPG21, SNRNP48, ATAD3C, BTNL8, EEF1AKMT2, CIZ1, LONP2, ALDH1A2, GRTP1, UGGT2, PON2, NME1, ZDHHC7, FAM162B, POPDC2, PDZD8, COQ5, DDX60L, TEKT5, KLRC1, STAC, AMH, SPTSSA, TMPRSS9, TSPOAP1, CASP9, SGSM2, MED19, ZNF682, HLA-C, SLC35A5, CBLN1, S1PR2, NOL11, ALKBH8, MED20, MYRF, SPATA20, ALDH18A1, ZNF302, ZNF493, FBH1, MTMR12, CCZ1, VSIG10L, PPDPF, H2AJ, PRCP, ASGR2, LRRIQ3, ATP6V1D, NOXA1, PTPN12, ABCC11, STOX1, HLA-A, CLHC1, SUMF1, CFHR1, RPL22L1, MANEA, ZC3H3, MRPS10, HLA-DQB2, PRICKLE2, GRAMD4, UBASH3A, ARHGAP24, AMZ1, PPP1R18, SMUG1, NEK10, ANXA10, RPS26, HBS1L, GSTM5, ANXA13, COLGALT2, CCDC170, SMTNL1, LYNX1, RAB40C, RAB3IP, KCNMA1, PRUNE2, JAZF1, HFE, STARD13, CTDP1, MCF2L, C1RL, DISP2, PLA2G6, CHAD, RRP15, PIGP, ATP5MC2, CCDC92, MS4A14, MROH2B, CHL1, TPK1, GALC, TAF1B, GPR180, NT5C3B, NPEPL1, MRPL21, HELB, GNG10, METTL27, TPRG1, NDUFA3, EMC9, GNPDA2, PRR12, LDHC, CRMP1, SLC15A4, ASAH2, PADI4, C9orf152, RGS19, MRPS7, ARHGEF28, GPR108, MAN2B2, MED28, HDAC10, TRIM31, TRABD2A, FAM184A, ADAT1, FBP2, ZNF600, THEM4, TMEM220, DNAH6, SNTB2, MRPL48, SELE, COLGALT1, CHRM3, KCNS3, ZNF322, RPS6KB2, PLEKHH2, ZNF436, CORO1C, SLC17A3, TEN1, TLN1, ZNG1A, RITA1, SLC2A9, ZNF749, S100A1, RAET1G, RNASEH2B, ROBO3, POGLUT1, ZNF329, AOAH, MBD4, MUC20, FN3KRP, ESCO2, POLI, PANX1, HIKESHI, SMDT1, ZFP30, SNX16, FTCDNL1, SIRPB2, ZFYVE19, TMEM233, SMIM35, PMPCA, CAMK1G, CYP4V2, AKR7A3, LGI1, ASAP1, TNFRSF10A, C20orf96, SLC47A1, BNIP1, SLC2A4, RHD, SPPL2B, GNLY, MPHOSPH6, GATAD1, LY75, DDX55, BDH2, SLC5A11, EBF3, TLE5, MAN2C1, ITGB3BP, WHRN, F12, SFXN4, PMS2, MYRFL, ZSWIM7, ACTR5, MRI1, KRR1, PGAP3, PRRG2, MGRN1, LDAH, GASK1A, EPHX2, CNNM1, PAQR9, IMP4, DDT, PGAP6, EPS8L2, LMBR1, GIPC2, ARSB, PHF11, HPS1, ZFAND2A, CFAP70, ST14, LIPT1, RPF2, GNPNAT1, REXO4, LAMB1, MAPDA, SLC6A13, SIRAL2, DENND2D, CRYBB3, RHCE, PROZ, ZNF79, ANKRD10, TIMM13, PRKD2, WDR18, ARHGAP9, ZNF283, FAM171A1, ACSM5, CRLS1, ORM2, FMO4, PYROXD2, ACP6, TSPAN33, RASSF3, CKB, IDH2, TMEM116, POU5F1, S100A13, ARPC5, C4A, CLBA1, AGA, ARPP21, VXN, C8B, DMTN, SORT1, DHX16, IRF5, NCMAP, RAB2A, TRIM29, ST3GAL5, MYT1, PEX14, ERCC6L2, GON4L, MICB, BLOC1S2, MICAL2, ZNF584, RPS6KA1, CPSF1, SLC60A1, FBXW8, PTRH1, JOSD1, LY6E, DDX11, CSTPP1, MDN1, EVI5, RPS23, RANBP17, ERO1B, TAPBPL, CD2BP2, ABHD4, TTLL7, LRATD1, ENGASE, INPP5B, MICA, RAPGEF5, PLAC9, PPIL3, EMILIN3, P2RX3, NDUFV3, SLA, ULK2, MSH3, FIRRM, QRSL1, TMBIM4, RNF207, KLK11, POLRMT, PPIF, STX7, KCNC2, NPR2, CDC14A, ACOT1, ZNF816, SLC25A19, PFDN1, GRAMD1A, GSAP, FLCN, SLC25A27, NSUN2, IQSEC3, CHST12, ESPL1, CLDN23, DRICH1, HSD17B3, GCC2, NT5DC3, SMIM20, CWH43, VN1R1, NOP14, SKAP1, APOBEC3G, GTF2A1L, DCTN5, FOXRED2, HSD17B12, MAB21L4, CEPT1, PRMT7, RWDD3, SLC22A31, PILRA, L3MBTL2, DHRS7, AHI1, EVI5L, ZNF23, SHLD2, SLC7A9, LSM7, SOX7, TSGA10, UBXN2B, OR2I1, VAMP4, GREM1, CHURC1, ARHGEF35, GIMAP2, INMT, ZNF285, KRI1, NCKIPSD, SYCE1L, AP3S2, TENM2, RBM44, LTBP3, LYZ, GLT1D1, IGL, LIAT1, FADS6, ARL6IP5, MYOM2, BICD1, WFDC3, RMI2, AFP, KAT8, PHOSPHO2, NMRK1, MAPK9, CDK2AP1, C9orf72, PADI2, L3HYPDH, MRPL14, SPTLC1, HLA-DMA, KCTD15, TREX1, NOL6, GEMIN7, RPGRIP1, ZNF646, FHIP2B, FBXO27, AMIGO1, CFHR4, STX2, CCDC125, CYP2D7, GRIN3B, PTS, SMIM19, ZNF717, SFT2D2, NPIPA5, PEX5, SMG5, SPATA32, CD151, NUP54, GAS6, PDHB, ADAR, CNGA1, DNAJC15, GSTT2B, DBF4B, PAX8, EYA2, IFRD1, DDHD2, ZNF668, LRRC37A2, SH3TC2, STAT2, KNOP1, WHAMM, ZNF888, SNRNP25, ADGRA1, PLGRKT, MAVS, NXN, PLLP, C4orf33, SCG5, DSCC1, DGKZ, AGPAT1, PWP2, NDUFA10, ZNF181, ZNF215, CHRNA4, GPR88, CLEC12B, NUDT12, EBF4, SLC44A5, LRRTM1, ZNF514, HEXD, DBN1, RFC4, FMO1, C1orf21, DNAAF3, DACT2, COPS7A, TFR2, IQGAP1, SHD, DHRS2, SKOR1, TTC12, VSNL1, ZNF223, SCAMP5, TTC19, TSTD1, INTS1, WDR88, DAGLB, XRRA1, GAL3ST2, LPIN1, ENTPD5, OXT, CAPN12, RPL8, CLEC12A, NUP50, STOX2, ZSCAN29, INVS, TDRD15, SPIRE1, BEGAIN, PCDH7, MLST8, POMZP3, CSNK1G3, CYB5R2, MAN1C1, CABCOCO1, CEP68, CCDC122, RMDN1, RPS28, RAMP3, SLFN5, HSD3B7, ADAT2, ZNF254, FAM47E, SPPL2A, GAS2, HMBS, LASP1NB, ZKSCAN2, TRIM4, ZNF175, PCDHB12, ZNF597, DNAAF5, FPGT, NELFB, FTSJ3, FUT3, ZFP69, UBE2Q2, RFPL4AL1, USP6, KIFC3, ARL17A, PLCD4, RALGAPA1, APTX, AOC1, DPYSL4, AMZ2, SYCE2, CTNS, TUSC3, TM7SF3, AGAP4, EARS2, PDCD5, MRPL19, DDX59, SUOX, MAPK12, SLC35C1, TMBIM6, DFFB, STXBP4, MOGS, CBY1, RABL2B, C15orf40, MAG, SVBP, SF3B2, TBKBP1, PALM3, THOP1, LRRC8B, PRPSAP1, GSTA2, ZNF774, RBM6, STXBP6, BLTP3A, ASPSCR1, ADHFE1, NUP98, ASNS, CTSK, OSGIN2, FAM229B, UNC50, CTNNAL1, PCOLCE2, EXOC3, TMEM163, ZDHHC21, EVC, TMEM139, PRG2, KNSTRN, AMDHD1, ZNF786, WARS1, ZFP57, H4C8, IGHMBP2, NUCB2, LRP1B, ZNF780A, CAST, EXOC2, RTL6, POU2F3, POFUT3, TTC39B, CYP21A2, NCOA1, PON1, S100P, B3GAT1, VPS53, ERAP1, UVSSA, AP1M1, GSTA4, DRC8, FAHD1, UPK3B, CYB561D2, PLA2G2A, CHKB, HUNK, IGSF23, COPG2, TDP1, H3-3A, ICA1, VKORC1, AP3M2, PRKAB2, CLECL1, ATF6B, CYP4A22, C1GALT1, ZNF34, PTGR3, NUP85, TCFL5, GALNT3, KANSL1, RDH13, ALDH5A1, SUCNR1, EFHD1, SUSD4, PLA2G4C, CDHR3, SHMT1, CPT1B, NAPG, HEATR3, HEBP1, LYSMD4, SLC22A11, RALGPS2, WDR3, EMC1, ZNF107, SYCE3, DMPK, TTC3, HERPUD2, USP43, ANKK1, CYREN, MCM8, TUT4, IKBIP, CPNE1, RPP14, DUS3L, BBS2, CLYBL, ZNF266, SHC2, ARHGAP1, CCDC38, SDCBP2, TTC4, SLC5A9, CCDC7, TTLL12, ATG10, BSN, ACTG1, KIF25, SEC11C, ETHE1, ATP2C2, TFDP2, WDR5B, TIMM10, ZDHHC12, OCEL1, BTNL3, SETD9, SLC22A10, FBRSL1, RPSA, ELOVL2, PRSS35, PYGB, CWC15, DNM1, APIP, STEAP1, TRIT1, LMO3, USP40, CFAP410, PDSS1, CHI3L1, PREP, PSMC3, MORN1, UGT2A1, TRIM3, KIR2DS4, SLC44A3, CFAP46, ZNF740, GLIPR1L2, CTSS, TRMT9B, ANO7, YBX3, NOD2, FOLR3, CFAP91, LTB4R, SLC22A17, CHST15, TSEN34, C2CD4C, LRRK2, SLC37A1, ZNF846, DNTTIP1, DNAJC18, CCHCR1, ZNF737, HKDC1, CCT5, ALDH1L1, ASAH2B, SRR, TNN, ATXN7L2, ZP3, MMP24OS, SLC36A1, AKAP3, TRIM9, ADGRL2, ARHGEF19, SUCO, FASTKD1, ZNF74, ENDOG, GTF2F1, PATZ1, STYXL1, ZNF660, ARSA, CIMIP2A, ZNF519, HS2ST1, GTSF1, PLA2G5, ARFIP1, DDTL, NOTCH4, ZNF391, FIGN, BPHL, ZGRF1, NUP107, PIP5KL1, ZNF334, SMLR1, C1orf174, FRMPD1, TCTN2, PITPNC1, DOCK8, POMGNT2, ZNF71, CCDC25, ZCCHC24, PRPSAP2, TMEM185B, TSPAN8, NUDT13, PNMA8A, MRPL4, TMX1, HLA-DOB, PARP14, EFHB, L3MBTL3, STRC, INO80E, ZNF589, BTN3A2, GLDC, PLK5, SPSB2, TUBB2B, GSTM3, SPART, TREH, KREMEN1, GTF2IRD2, PGGHG, PRKAR1B, D2HGDH, ZNF320, OSMR, GPX4, ITGAD, CRK, CSGALNACT2, ADCYAP1R1, TTLL11, TTC23, YJEFN3, PPFIA1, TPM2, RAB38, DNA2, C2orf42, CHEK2, ZNF160, DELE1, CFHR3, TEX261, DHRS1, MRPL36, COL26A1, SAMD5, LAMA5, ENOSF1, TULP2, PTGR2, SCRN2, CTSD, NARF, IRAK1BP1, ZNF559, ZNF845, PSMD13, METTL2B, CSDC2, NELFCD, PPIE, TGDS, HLA-DRB5, CEP104, ZNF83, EXOC5, IFIT5, TC2N, NPRL3, ARIH2, DEMA1, SACK1D, FBLL1, CELSR2, SLC22A1, ZNF718, WWOX, GLMP, COX6A2, PKN3, LLGL1, ACAD9, ZDBF2, CASP7, FAM228A, TSFM, ZNF528, SUSD2, COA8, MINDY4, KLHDC4, SRGAP2C, EZR, FMO2, SUMF2, SLC68A1, ETNK1, LARS1, DYNC2I1, MKNK1, NME7, SETDB2, GMPPB, HLA-DRB1, RGPD8, ZNF180, STPG3, NPHP4, PLPP6, SLC16A14, TYK2, SMC2, CHAF1A, ST3GAL4, MBOAT1, RSU1, SAV1, ALG12, NT5E, RIT1, LEMD2, CTSW, ADA2, ULK4, NPHP3, ZNF675, LRRC23, SPTLC3, BRI3, MBOAT7, MYO5C, PBLD, TRABD, LURAP1, ACTR8, WDR90, SLC17A4, KALRN, SFXN2, SELENOO, FOXRED1, ECHDC3, SEC14L2, MASP2, WDR6, COL5A3, SIRT2, CYP2D6, RPL28, ZNF775, NFKBIB, CISD1, ARMC9, CCDC32, NIPAL1, SCN9A, GUCA1B, MIF, SH2D6, TTC38, TDRD10, YBX2, RASA3, FAM120B, LRRC61, SLC17A5, TGOLN2, GPR17, ABTB3, PRMT6, TRIP10, LRRC8A, GPHN, PSD4, ICOSLG, F2RL1, PECR, CHMP6, SGCA, SMPD2, NOL8, ZNF408, ARL16, DNAH11, HINFP, SYMPK, TLCD2, XPC, IL27, TMEM147, WARS2, DRAM2, MEI1, PIDD1, TVP23B, ANO5, LHX4, BTN3A1, TDRD6, GOLGA6L4, CIB2, MRPS26, TAS2R4, EXOSC6, MLIP, ACAT1, SLC2A11, TMTC2, TYW1, BRD3OS, GALNT15, ACCS, CEP192, MRPL39, STMP1, RHPN2, ATP11A, EXOC3L4, CGGBP1, SYNGR1, NYNRIN, DCT, ZNF506, SLC29A4, ZNF565, ULK3, UGT2B28, SPTY2D1, SLC6A19, ENAH, MRPL54, PPM1M, ENPP7, MUC4, MMP7, PYROXD1, MYO18A, SLC66A1, CCDC40, NUDCD3, GAB2, ZNF708, STARD10, KDM4B, DECR1, ELP3, ATP23, HIBCH, LGI2, GBP3, APOL5, MRPL20, C1QL3, AKAP6, GOLGA8A, METTL18, VPS8, GBA3, SH3GLB2, VMA22, PHLDB3, RNF5, ETV2, XYLB, EPSTI1, NTPCR, SMIM8, IL17RB, MAEA, DYDC2, TDRKH, KRT72, MTO1, SPTBN5, ME2, CROCC, WASF3, ZC3H13, PRELID1, PCGF3, DOP1A, PROC, ABHD12, OTUD1, BCO2, MTUS2, NUDT2, SNX2, NTSR1, FAM53A, MED16, SPATC1L, ADARB2, GNPTAB, CYP4F12, RNF166, CCDC82, NDFIP1, C1orf115, ADORA2B, PTTG1IP, PCMTD2, CTSH, ALLC, NINJ2, TPSD1, RIMBP2, NAAA, SIGLEC14, SPX, CNIH4, PSPH, HYAL3, CALM3, SCML4, RIC3, MAP3K10, TAS2R20, OCLN, VNN1, APOL4, CIAO1, LYG1, FLYWCH1, PERP, FECH, RRN3, SERGEF, SNTB1, LRGUK, DAXX, HLA-F, NF1, GATD3, RUVBL2, IL20RB, RPS18, AP2A1, PTPN3, PSMD5, SUCLG2, GOSR2, GSTT2, CENPQ, ABO, TECTB, TRPV3, GSKIP, PRH1, ZNF211, CTBS, HAUS4, RNPEP, ARHGAP10, MRPL41, ABCB9, DPY19L2, CWF19L1, ASCC3, SRD5A1, JUP, NMB, MGMT, CDK2AP2, TNC, ZDHHC2, EIF5A, CFAP74, SNX19, FAM20A, ZNF778, NBPF3, MAPRE2, POLR1B, GEN1, MXRA7, LRCH1, TNNI1, FIGNL1, ACSM1, NMRAL1, UGT2B17, CCZ1B, FZD3, PAAF1, DDX31, SMC6, WFIKKN1, CD276, SEC16B, ZNF197, YEATS4, RHBG, FAM131A, DLG5, ZNF195, ST7L, EVC2, MOGAT2, LIG3, SLC4A7, MORN4, SLC26A6, EVPLL, ECM2, PRR4, COX11, LRRC46, CPXM2, CEP72, DDAH1, SLC9A3, CBS, XRCC1, ATAD3A, MUC3A
